Paper: PMC12697907 (part 1 of 2)
Gene lists read by software from the paper's tables and supplementary files (Rummagene). Names were converted to human gene symbols, whatever the organism studied; row order is not kept.

Column: ADVS-12-e07451.nxml-Table_2-Gene_cancer_MR_information
Genes (29): ADAM15, ADH5, ADNP, ASL, CALR, CCNA2, CD151, CDC42, CDC7, CHRNA5, CTSS, EIF5A, FADS1, GSTP1, IL12RB1, LIPA, MAP2K1, MDM4, NDUFB3, PADI4, PIP4K2A, PRKAG1, PSMA4, PSMB5, RPS23, SLC11A2, TSG101, TYMS, XPNPEP3

Column: ADVS-12-e07451-s002.xlsx-ST1_instruments-Unnamed_2
Genes (1630): ABCA7, ABCD2, ABCD4, ABCF1, ABCG2, ABHD10, ABHD6, ABO, ABRACL, ABT1, ACADM, ACADVL, ACAT1, ACCS, ACER3, ACOT4, ACOX3, ACP1, ACSL5, ACSM3, ACTA2, ACTMAP, ACTR2, ACTR5, ACTR8, ACYP1, ACYP2, ADAM15, ADAM17, ADAM19, ADAMTS6, ADAMTS7, ADCY7, ADGRE1, ADH5, ADI1, ADK, ADNP, ADPRM, ADTRP, AFDN, AGA, AGMAT, AHI1, AIF1, AIF1L, AIMP1, AK9, AKAP10, AKAP11, AKAP7, AKIP1, AKIRIN1, AKR1C3, ALDH16A1, ALDH18A1, ALDH3A2, ALG8, ALOX5AP, AMDHD1, AMFR, ANAPC10, ANAPC13, ANK1, ANK3, ANKDD1A, ANKEF1, ANKH, ANKLE1, ANKRD10, ANKRD40, ANKS6, ANTKMT, ANXA11, ANXA3, ANXA5, ANXA6, AOAH, AP2M1, AP4M1, APIP, APMAP, APOBEC3G, APOBEC3H, APOL2, APOL4, APOLD1, APPL2, ARHGEF10, ARHGEF19, ARHGEF35, ARL14EP, ARL16, ARL17B, ARL4C, ARL6IP1, ARL6IP4, ARL6IP5, ARMH1, ARPC3, ARPC5, ARRB1, ARSA, ASAH2B, ASF1A, ASL, ASNSD1, ASRGL1, ATAD3B, ATF1, ATG101, ATIC, ATM, ATP1B3, ATP23, ATP5IF1, ATP5MC2, ATP5MC3, ATP5PO, ATP6V0A2, ATP6V0D1, ATP6V1E1, ATRAID, AVL9, B3GALNT1, B4GALNT3, B4GALT1, B4GALT4, B4GALT7, BACC1, BAG6, BAK1, BANF1, BBS2, BCAS4, BCKDHA, BCL2L14, BDH1, BDH2, BEGAIN, BET1, BIN1, BIRC5, BKGD, BLK, BLOC1S5, BMF, BOP1, BORCS5, BORCS7, BRD7, BRI3, BRI3BP, BRK1, BSG, BSPRY, BST2, BTN2A1, BTN3A2, C10orf95, C11orf21, C11orf24, C14orf119, C17orf75, C19orf53, C1QTNF6, C1orf174, C1orf216, C1orf50, C20orf204, C21orf91, C2orf15, C4orf33, C5orf34, C5orf63, C6orf62, C8orf88, C9orf78, CAB39, CACNB3, CACUL1, CALHM6, CALM3, CALR, CAMK1D, CAMK4, CAMKK2, CAMLG, CAPG, CAPN12, CAPSL, CARD8, CARHSP1, CARMIL1, CARS1, CARS2, CAT, CBLB, CBLN3, CBR1, CBR3, CBR4, CCAR2, CCDC122, CCDC134, CCDC137, CCDC138, CCDC146, CCDC15, CCDC152, CCDC163, CCDC167, CCDC174, CCDC18, CCDC25, CCDC57, CCDC66, CCDC74A, CCDC88C, CCDC91, CCHCR1, CCNA2, CCNDBP1, CCNG1, CCSER2, CCT3, CCT4, CCT8, CCZ1B, CD151, CD3E, CD47, CD52, CD59, CD6, CD8B, CDC25B, CDC42, CDC42EP3, CDC42SE2, CDC7, CDCA2, CDK10, CDK5R1, CEBPZ, CEBPZOS, CELA1, CENPK, CENPM, CENPN, CENPP, CENPQ, CENPS, CENPU, CENPW, CEP128, CEP44, CEP63, CEP72, CERK, CFAP95, CFD, CFH, CFL2, CFLAR, CGAS, CGREF1, CHCHD2, CHI3L2, CHID1, CHMP1A, CHMP2B, CHORDC1, CHPF, CHPT1, CHRNA5, CHURC1, CIAO1, CIB1, CIB2, CISD1, CISD2, CKB, CKS2, CLDN7, CLEC2B, CLN3, CLNS1A, CLSTN3, CMTM3, CMTM7, CNDP2, CNKSR1, CNOT11, CNOT6, CNOT6L, CNOT9, COA1, COA6, COA7, COA8, COG5, COG8, COL18A1, COMMD10, COPB1, COPE, COPG2, COPS6, COQ2, COQ5, CORO1B, CORO1C, COX11, COX14, COX17, COX6B1, COX7A2L, CPA5, CPNE1, CPNE7, CPPED1, CRCP, CRIPT, CRYBB2, CSNK2A2, CST7, CSTB, CTDP1, CTLA4, CTNNAL1, CTNNBL1, CTSC, CTSL, CTSS, CTSW, CTU2, CUBN, CUL3, CWC15, CYB5A, CYP4V2, D2HGDH, DAAM1, DAD1, DARS1, DCAF13, DCAKD, DCTN5, DCXR, DDRGK1, DDT, DDTL, DDX1, DDX11, DDX17, DDX42, DDX51, DDX59, DEAF1, DELE1, DEMA1, DENND6B, DEPDC1B, DHFR, DHRS4, DHRS4L2, DHRS7, DHX32, DIS3L, DIXDC1, DMAC2L, DMAP1, DNAJA1, DNAJC15, DNAJC16, DNMT1, DNPH1, DNTTIP1, DNTTIP2, DOCK8, DPEP2, DPP7, DR1, DRAM2, DRAP1, DRC8, DSCC1, DTD1, DTD2, DTWD1, DUS3L, DUSP14, DUSP16, DUT, DYRK4, EAF1, EAF2, EARS2, EBPL, ECHDC2, ECI1, EEA1, EEF1AKMT2, EEF1AKMT3, EEF1E1, EFCAB13, EFCAB7, EI24, EIF2A, EIF2AK1, EIF2B2, EIF2B3, EIF3F, EIF5A, ELMO1, ELOVL6, ELP5, EMB, EMC3, EML4, ENDOD1, ENDOG, ENO1, ENOSF1, ENTPD1, EPHX2, EPRS1, EPS8L2, EPSTI1, ERAP1, ERAP2, ERCC6L2, ERCC8, ERGIC3, ERICH1, ERN1, ERO1A, ESCO1, ESD, ESR2, ETS1, ETV7, EVI2A, EVL, EVPLL, EXOC3, EXOSC7, EYA3, F11R, F5, FAAP24, FADS1, FADS2, FAH, FAHD1, FAIM, FAIM2, FAM117B, FAM153A, FAM162A, FAM184B, FAM221A, FAM229B, FAM241A, FAM43A, FARSA, FARSB, FASTKD3, FASTKD4, FBLN5, FBXO25, FCGBP, FCRL3, FDFT1, FES, FEZ2, FHL3, FIBP, FIGNL1, FKBP11, FLVCR1, FLYWCH1, FLYWCH2, FMN1, FN3KRP, FNBP4, FOXN2, FOXRED1, FRAT2, FTSJ3, FUBP1, FZD6, G3BP2, GAA, GADD45A, GATC, GATD3, GBP3, GBP7, GCAT, GCC2, GCDH, GCFC2, GCH1, GCHFR, GCK, GCSH, GDI2, GDPD5, GEMIN7, GFI1, GFM1, GFPT1, GGNBP2, GGT1, GID8, GIMAP1, GIMAP2, GIMAP4, GIMAP5, GIMAP7, GINM1, GINS2, GLB1L2, GLDC, GLIPR1, GLIPR1L2, GLRX2, GLTP, GMIP, GNB5, GNG5, GNG8, GNGT2, GNL2, GNLY, GNPDA1, GNPTAB, GOLGA8B, GOSR2, GPC1, GPR155, GPR160, GPR180, GPR87, GPX4, GPX7, GRAMD1A, GRHPR, GRK4, GRPEL1, GSDMA, GSDMD, GSKIP, GSPT1, GSTM3, GSTM4, GSTO1, GSTP1, GTF3A, GTF3C3, GUSB, GYG1, GYPC, H1-3, H2AZ1, H2AZ2, H6PD, HACD3, HAGH, HAGHL, HAUS2, HAUS8, HAX1, HBS1L, HDAC3, HDDC2, HDGFL3, HDHD2, HEATR6, HELB, HELLS, HEMK2, HIBCH, HIGD2A, HIKESHI, HLA-A, HLA-B, HLA-C, HLA-DMA, HLA-DPA1, HLA-DQA2, HLA-DQB1, HLA-DQB2, HLA-DRA, HLA-DRB1, HLA-DRB5, HLA-E, HLA-F, HMBOX1, HMGB1, HNRNPH1, HNRNPL, HNRNPUL1, HOXB2, HOXB4, HPGD, HPS1, HRAS, HRH2, HROB, HSD17B12, HSD17B14, HSD17B4, HSD17B7, HSD3B7, HSDL2, HSP90B1, HSPA1B, HSPBAP1, HTATIP2, HVCN1, HYAL3, IAH1, IARS1, ICAM3, IFI27L1, IFI27L2, IFIT5, IFITM2, IFITM3, IFT88, IGFLR1, IGSF22, IL12RB1, IL18R1, IL1RN, IMMP2L, IMMT, IMP3, IMP4, IMPA1, INAFM1, INSIG2, INTS10, INTS13, INTS8, IQCB1, IRAK1BP1, IRF5, ISCA2, ISCU, ITGA2, ITGB3BP, ITM2C, ITPA, ITPR2, IVD, IVNS1ABP, JAKMIP1, JAKMIP2, JAML, JAZF1, JHY, KANSL1, KAT8, KCNA3, KCNK15, KCTD11, KCTD5, KDELR2, KGD4, KHK, KIAA0040, KIAA0513, KIAA1143, KIF16B, KIF2A, KIFBP, KIN, KISS1R, KLC1, KLHL18, KLHL6, KLRG1, KNOP1, KNSTRN, KPNA4, KRI1, KRR1, KRT1, KRT10, KRT72, KRTCAP3, KYAT3, LACC1, LAIR1, LAMB1, LAMTOR4, LAP3, LAPTM4B, LAX1, LCLAT1, LDHC, LDLRAP1, LENG1, LEPROT, LGALS3, LGALS9C, LIAT1, LIMD1, LIMS2, LIN52, LINC02210-CRHR1, LIPA, LIPT1, LITAF, LKAAEAR1, LMCD1, LMOD3, LOC124902694, LONP1, LPIN1, LPXN, LRPAP1, LRPPRC, LRR1, LRRC14, LRRC23, LRRC61, LRRC75A, LRRC8C, LRRIQ3, LSM14A, LSM5, LSP1, LTA4H, LTBP3, LXN, LY86, LYPD3, LYPLAL1, LZIC, M6PR, MACF1, MAD1L1, MAF1, MAN2C1, MANBA, MANEA, MAP2K1, MAP3K12, MAP3K5, MAP4, MAPDA, MAPK13, MAPT, MARCHF2, MARCHF5, MAST2, MAST3, MBP, MCCC1, MCFD2, MCOLN2, MCUB, MDM4, ME2, MEAF6, MED16, MED19, MED21, MED8, MESP1, METTL13, METTL18, METTL26, METTL27, METTL3, METTL8, MFF, MFN1, MGMT, MGST2, MGST3, MICAL1, MICB, MICU3, MIDEAS, MIMS1, MITD1, MIX23, MKI67, MKRN1, MLF2, MLH3, MLKL, MLST8, MMAB, MMEL1, MMP24OS, MMUT, MOB1A, MORC3, MORF4L1, MORN3, MOSPD3, MPHOSPH9, MPI, MPZL2, MPZL3, MRI1, MRM2, MRPL10, MRPL12, MRPL14, MRPL19, MRPL20, MRPL21, MRPL23, MRPL28, MRPL30, MRPL34, MRPL35, MRPL36, MRPL39, MRPL42, MRPL43, MRPL48, MRPL51, MRPL53, MRPS18C, MRPS21, MRPS22, MRPS34, MRPS6, MRS2, MRTO4, MS4A6A, MSH3, MT1F, MT1X, MT2A, MT3, MTERF4, MTFMT, MTG2, MTHFS, MTRF1L, MTSS1, MTUS1, MUTYH, MVP, MXRA7, MYCBPAP, MYH11, MYOM2, MZT2A, N4BP2, NAAA, NADSYN1, NAE1, NAP1L4, NAPRT, NARF, NBEAL2, NBPF3, NCF1, NCF2, NCF4, NCOA7, NDFIP1, NDUFA10, NDUFA12, NDUFA6, NDUFA9, NDUFAF1, NDUFAF6, NDUFAF8, NDUFB1, NDUFB3, NDUFB9, NDUFS3, NDUFS5, NDUFS8, NDUFV1, NDUFV3, NEIL2, NEK3, NELFCD, NELL2, NEMP2, NEXN, NFATC1, NFE2L3, NIBAN1, NINJ1, NINJ2, NIPAL1, NIPSNAP1, NIPSNAP3A, NIT2, NLRP2, NMB, NMD3, NME1, NME3, NME4, NME6, NMI, NMNAT3, NMRK1, NMT2, NOP16, NPAT, NPDC1, NPHP3, NPIPB2, NPRL3, NQO2, NR2F6, NRF1, NSA2, NSG1, NSUN4, NSUN6, NT5C3B, NT5DC1, NT5DC2, NTAQ1, NTPCR, NUCB1, NUCLEOLIN, NUDT18, NUDT2, NUDT22, NUDT4, NUDT8, NUF2, NUP107, NUTF2, NXPE3, OCEL1, OMA1, ORAI1, ORAI2, ORMDL3, OSGIN2, OSTF1, OXLD1, OXNAD1, P2RX4, P4HA2, PAAF1, PABPC4, PACC1, PADI4, PAFAH2, PAK4, PAN3, PANK4, PARK7, PARP1, PARP14, PASK, PAX8, PBRM1, PCBP2, PCCB, PCGF2, PCM1, PCNX4, PCYOX1L, PDE4A, PDE9A, PDHB, PDIA6, PDLIM1, PDLIM4, PDS5B, PEAK1, PEPD, PER3, PEX11G, PEX5, PEX6, PFDN1, PFN2, PGAP6, PGD, PGGT1B, PGPEP1, PHF5A, PHGDH, PHLDA2, PHLDB3, PHOSPHO2, PHPT1, PI16, PIDD1, PIGC, PIGF, PIGH, PIGP, PIGT, PIGV, PIK3IP1, PILRB, PIM1, PIP4K2A, PKIA, PKN3, PLA2G4C, PLAAT3, PLAC8, PLCB2, PLCE1, PLEC, PLEK, PLEKHA1, PLEKHH2, PLEKHN1, PLGRKT, PLPP2, PLPP7, PLTP, PMPCA, PNO1, PNPT1, POC1A, POGLUT3, POLA2, POLDIP3, POLE4, POLI, POLR1D, POLR1E, POLR1H, POLR2D, POLR2E, POLR2I, POMZP3, POP5, PPA1, PPA2, PPAT, PPIA, PPIE, PPIL3, PPIP5K2, PPM1M, PPP1CB, PPP1R14B, PPP1R15A, PPP1R18, PPP2R1A, PPP2R2D, PPP2R3C, PPP2R5C, PPP3CC, PPP4R2, PPP5C, PPT1, PPWD1, PRDX5, PRDX6, PRELID1, PRELID3B, PREX1, PRH1, PRKAG1, PRKCB, PRKD3, PRMT2, PRMT7, PROB1, PRPF31, PRPF40A, PRPF6, PRPSAP2, PRR11, PRXL2A, PSAP, PSMA4, PSMB1, PSMB3, PSMB5, PSMB9, PSMD13, PSMF1, PSMG1, PSTPIP1, PTBP2, PTER, PTGER4, PTGIR, PTGR2, PTGR3, PTK2B, PTMA, PTPN4, PUS1, PWP1, PWP2, PYCR3, PYROXD1, QDPR, QPRT, QRICH1, QSOX1, RAB27A, RAB27B, RAB29, RAB2A, RAB33B, RAB6B, RABAC1, RABEPK, RABGGTA, RABGGTB, RAC1, RAD51C, RAD54L2, RAI1, RAMP1, RAP1GDS1, RASGRF2, RBAK-RBAKDN, RBCK1, RBL2, RBM11, RBM23, RBM43, RBM6, RBMS1, RCHY1, RCN1, RCSD1, REEP3, REEP4, RETREG1, RETREG2, REV1, REX1BD, RFT1, RFWD3, RGS14, RGS19, RHNO1, RHOC, RHOD, RHOF, RIBC2, RIMKLA, RINL, RMI2, RMND1, RMP24, RNASEH2C, RNASET2, RNF175, RNF24, RNF5, RNH1, RNPS1, ROBO3, ROM1, RPA3, RPAP3, RPL11, RPL12, RPL14, RPL27A, RPL28, RPL41, RPL8, RPL9, RPLP0, RPN1, RPRD2, RPS10, RPS11, RPS16, RPS17, RPS18, RPS23, RPS25, RPS26, RPS3, RPS5, RPS6, RPS6KB2, RPS9, RPSA, RPTOR, RRP7A, RSL24D1, RSU1, RTL10, RTN4IP1, RUVBL1, RWDD2B, RWDD4, S100A11, S100A13, S100B, S100P, S1PR2, SAAL1, SAMD3, SAMM50, SAR1A, SAT2, SAXO2, SAYSD1, SCAND1, SCCPDH, SCD5, SCGB3A1, SCIMP, SCRN2, SDC4, SDCCAG8, SDHC, SDK2, SDSL, SELENOM, SEMA4D, SENP2, SENP7, SEPHS2, SEPTIN10, SEPTIN2, SERHL2, SERINC5, SERPINB1, SERPINB6, SERPINB8, SERPINB9, SERPINE2, SERPINF1, SESN1, SESTD1, SETD4, SETD9, SF1, SF3A3, SFI1, SFXN2, SGF29, SGK1, SGTB, SH2D3C, SH3BP5, SH3BP5L, SH3GLB1, SH3YL1, SHISA5, SHKBP1, SHMT1, SIRAL2, SIRPG, SIVA1, SKAP2, SKP1, SLAMF7, SLC11A2, SLC16A4, SLC18B1, SLC1A4, SLC22A5, SLC25A1, SLC25A24, SLC25A26, SLC25A29, SLC25A39, SLC27A2, SLC2A1, SLC2A14, SLC35A1, SLC35B4, SLC35F3, SLC35G2, SLC38A1, SLC4A1AP, SLC4A7, SLFN5, SLX9, SMAD5, SMARCB1, SMC1B, SMC2, SMC4, SMC6, SMCO4, SMDT1, SMIM10L1, SMIM19, SMIM20, SMIM26, SNAP29, SNAPC1, SNAPC4, SNCA, SNRNP27, SNRPC, SNRPD2, SNU13, SNUPN, SNX16, SP110, SP140, SP2, SPACA6, SPAG7, SPATA20, SPATA33, SPATC1L, SPCS1, SPCS3, SPG21, SPN, SPNS1, SPRYD4, SPSB2, SPTLC2, SQOR, SRA1, SRBD1, SRD5A3, SRGAP2C, SRGN, SRI, SRP14, SRP19, SRP54, SRP72, SRPRB, SRR, SRRM1, SRSF6, SSBP4, SSR3, ST13, ST3GAL5, ST6GALNAC1, STAM, STAP2, STARD5, STIMATE, STK17A, STK17B, STK32C, STK39, STMN1, STMN3, STMP1, STX4, STXBP2, STYXL1, SUCLG2, SULF2, SUMF2, SUPT3H, SUPT4H1, SUPV3L1, SURF1, SUSD3, SYCE1L, SYNGR1, SYNM, SYTL3, TACC1, TACC3, TAF1B, TAF8, TAMM41, TAP2, TAPBP, TAPBPL, TBC1D17, TBCA, TBCD, TBCK, TCEA2, TCIRG1, TCTN3, TEDC1, TEN1, TESC, TESPA1, TFAP4, TFB1M, TGFB1, TGFB1I1, THEM4, THEMIS2, THUMPD3, THYN1, TIAM2, TIFA, TIMCC, TIMELESS, TIMM10, TIMM13, TIPRL, TKT, TLE4, TLK1, TM9SF4, TMA16, TMBIM4, TMC4, TMED9, TMEM106B, TMEM106C, TMEM120A, TMEM120B, TMEM121, TMEM126A, TMEM140, TMEM141, TMEM143, TMEM156, TMEM177, TMEM204, TMEM230, TMEM258, TMEM273, TMEM33, TMEM41B, TMEM44, TMEM45A, TMEM45B, TMEM50A, TMEM50B, TMEM52, TMEM80, TMEM87B, TMEM9, TMEM9B, TMOD1, TMPRSS6, TNFRSF14, TNFRSF18, TNFSF13B, TOGARAM2, TOMM7, TOP1MT, TOR3A, TOX4, TP53I13, TPD52, TPGS2, TPI1, TPM1, TPMT, TPP2, TPRA1, TRA2A, TRABD2A, TRAPPC2L, TRAPPC4, TRAT1, TRIM13, TRIM23, TRIM38, TRIM4, TRIP6, TRIT1, TRMT10B, TRMT112, TRMT61B, TRNT1, TSEN2, TSEN34, TSFM, TSG101, TSGA10, TSHR, TSLIG3B, TSLP, TSPAN32, TSPAN4, TSPYL1, TSTD1, TTC32, TTC38, TTC39B, TTC9C, TTF2, TUBA1B, TUBE1, TUBGCP4, TUFM, TWF2, TWSG1, TXN2, TXNL4A, TYMP, TYMS, TYW1B, U2AF1, U2AF1L4, UBA6, UBALD2, UBASH3A, UBE2D3, UBE2E2, UBE2F, UBE2L3, UBE2Z, UBE3B, UBE4B, UBR7, UBXN6, UCHL3, UCP2, UFSP2, UGDH, ULK4, UNC50, UPF3A, UQCC2, UQCC6, UQCRH, UROS, USP14, USP39, USP44, USP53, VAMP1, VAMP2, VAMP4, VAMP5, VAMP8, VARS2, VASP, VCL, VEZT, VMA12, VMA22, VPS16, VPS28, VPS29, VRK3, VWDE, WARS1, WASF2, WASHC3, WBP1L, WDHD1, WDR18, WDR4, WDR41, WDR46, WDR83OS, WDSUB1, WIPI2, WRAP73, XAB2, XBP1, XKR9, XPNPEP3, XRCC1, XRRA1, XYLT2, YBEY, YBX3, YEATS4, YIPF4, YIPF5, YWHAH, ZAP70, ZBTB25, ZBTB32, ZC2HC1A, ZC3H8, ZC3HAV1, ZCRB1, ZDHHC2, ZFAND2A, ZFP57, ZFP82, ZFYVE19, ZNF100, ZNF141, ZNF155, ZNF160, ZNF215, ZNF257, ZNF266, ZNF302, ZNF34, ZNF354A, ZNF429, ZNF492, ZNF502, ZNF506, ZNF544, ZNF552, ZNF561, ZNF573, ZNF584, ZNF587, ZNF587B, ZNF589, ZNF593, ZNF638, ZNF677, ZNF684, ZNF718, ZNF738, ZNF749, ZNF765, ZNF77, ZNF773, ZNF783, ZNF79, ZNF793, ZNF83, ZNF846, ZNF85, ZNF880, ZNHIT3, ZNRF1, ZP3, ZRANB3, ZSCAN18

Column: ADVS-12-e07451-s002.xlsx-ST1_instruments-Unnamed_3
Genes (1631): ABCA7, ABCD2, ABCD4, ABCF1, ABCG2, ABHD10, ABHD6, ABO, ABRACL, ABT1, ACADM, ACADVL, ACAT1, ACCS, ACER3, ACOT4, ACOX3, ACP1, ACSL5, ACSM3, ACTA2, ACTMAP, ACTR2, ACTR5, ACTR8, ACYP1, ACYP2, ADAM15, ADAM17, ADAM19, ADAMTS6, ADAMTS7, ADCY7, ADGRE1, ADH5, ADI1, ADK, ADNP, ADPRM, ADTRP, AFDN, AGA, AGMAT, AHI1, AIF1, AIF1L, AIMP1, AK9, AKAP10, AKAP11, AKAP7, AKIP1, AKIRIN1, AKR1C3, ALDH16A1, ALDH18A1, ALDH3A2, ALG8, ALOX5AP, AMDHD1, AMFR, ANAPC10, ANAPC13, ANK1, ANK3, ANKDD1A, ANKEF1, ANKH, ANKLE1, ANKRD10, ANKRD40, ANKS6, ANTKMT, ANXA11, ANXA3, ANXA5, ANXA6, AOAH, AP2M1, AP4M1, APIP, APMAP, APOBEC3G, APOBEC3H, APOL2, APOL4, APOLD1, APPL2, ARHGEF10, ARHGEF19, ARHGEF35, ARL14EP, ARL16, ARL17B, ARL4C, ARL6IP1, ARL6IP4, ARL6IP5, ARMH1, ARPC3, ARPC5, ARRB1, ARSA, ASAH2B, ASF1A, ASL, ASNSD1, ASRGL1, ATAD3B, ATF1, ATG101, ATIC, ATM, ATP1B3, ATP23, ATP5IF1, ATP5MC2, ATP5MC3, ATP5PO, ATP6V0A2, ATP6V0D1, ATP6V1E1, ATRAID, AVL9, B3GALNT1, B4GALNT3, B4GALT1, B4GALT4, B4GALT7, BACC1, BAG6, BAK1, BANF1, BBS2, BCAS4, BCKDHA, BCL2L14, BDH1, BDH2, BEGAIN, BET1, BIN1, BIRC5, BKGD, BLK, BLOC1S5, BMF, BOP1, BORCS5, BORCS7, BRD7, BRI3, BRI3BP, BRK1, BSG, BSPRY, BST2, BTN2A1, BTN3A2, C10orf95, C11orf21, C11orf24, C14orf119, C17orf75, C19orf53, C1QTNF6, C1orf174, C1orf216, C1orf50, C20orf204, C21orf91, C2orf15, C4orf33, C5orf34, C5orf63, C6orf62, C8orf88, C9orf78, CAB39, CACNB3, CACUL1, CALHM6, CALM3, CALR, CAMK1D, CAMK4, CAMKK2, CAMLG, CAPG, CAPN12, CAPSL, CARD8, CARHSP1, CARMIL1, CARS1, CARS2, CAST, CAT, CBLB, CBLN3, CBR1, CBR3, CBR4, CCAR2, CCDC122, CCDC134, CCDC137, CCDC138, CCDC146, CCDC15, CCDC152, CCDC163, CCDC167, CCDC174, CCDC18, CCDC25, CCDC57, CCDC66, CCDC74A, CCDC88C, CCDC91, CCHCR1, CCNA2, CCNDBP1, CCNG1, CCSER2, CCT3, CCT4, CCT8, CCZ1B, CD151, CD3E, CD47, CD52, CD59, CD6, CD8B, CDC25B, CDC42, CDC42EP3, CDC42SE2, CDC7, CDCA2, CDK10, CDK5R1, CEBPZ, CEBPZOS, CELA1, CENPK, CENPM, CENPN, CENPP, CENPQ, CENPS, CENPU, CENPW, CEP128, CEP44, CEP63, CEP72, CERK, CFAP95, CFD, CFH, CFL2, CFLAR, CGAS, CGREF1, CHCHD2, CHI3L2, CHID1, CHMP1A, CHMP2B, CHORDC1, CHPF, CHPT1, CHRNA5, CHURC1, CIAO1, CIB1, CIB2, CISD1, CISD2, CKB, CKS2, CLDN7, CLEC2B, CLECL1, CLN3, CLNS1A, CLSTN3, CMTM3, CMTM7, CNDP2, CNKSR1, CNOT11, CNOT6, CNOT6L, CNOT9, COA1, COA6, COA7, COA8, COG5, COG8, COL18A1, COMMD10, COPB1, COPE, COPG2, COPS6, COQ2, COQ5, CORO1B, CORO1C, COX11, COX14, COX17, COX6B1, COX7A2L, CPA5, CPNE1, CPNE7, CPPED1, CRCP, CRIPT, CRYBB2, CSNK2A2, CST7, CSTB, CTDP1, CTLA4, CTNNAL1, CTNNBL1, CTSC, CTSL, CTSS, CTSW, CTU2, CUBN, CUL3, CWC15, CYB5A, CYP4V2, D2HGDH, DAAM1, DAD1, DARS1, DCAF13, DCAKD, DCTN5, DCXR, DDRGK1, DDT, DDTL, DDX1, DDX11, DDX17, DDX42, DDX51, DDX59, DEAF1, DELE1, DEMA1, DENND6B, DEPDC1B, DHFR, DHRS4, DHRS4L2, DHRS7, DHX32, DIS3L, DIXDC1, DMAC2L, DMAP1, DNAJA1, DNAJC15, DNAJC16, DNMT1, DNPH1, DNTTIP1, DNTTIP2, DOCK8, DPEP2, DPP7, DR1, DRAM2, DRAP1, DRC8, DSCC1, DTD1, DTD2, DTWD1, DUS3L, DUSP14, DUSP16, DUT, DYRK4, EAF1, EAF2, EARS2, EBPL, ECHDC2, ECI1, EEA1, EEF1AKMT2, EEF1AKMT3, EEF1E1, EFCAB13, EFCAB7, EI24, EIF2A, EIF2AK1, EIF2B2, EIF2B3, EIF3F, EIF5A, ELMO1, ELOVL6, ELP5, EMB, EMC3, EML4, ENDOD1, ENDOG, ENO1, ENOSF1, ENTPD1, EPHX2, EPRS1, EPS8L2, EPSTI1, ERAP1, ERAP2, ERCC6L2, ERCC8, ERGIC3, ERICH1, ERN1, ERO1A, ESCO1, ESD, ESR2, ETS1, ETV7, EVI2A, EVL, EVPLL, EXOC3, EXOSC7, EYA3, F11R, F5, FAAP24, FADS1, FADS2, FAH, FAHD1, FAIM, FAIM2, FAM117B, FAM153A, FAM162A, FAM184B, FAM221A, FAM229B, FAM241A, FAM43A, FARSA, FARSB, FASTKD3, FASTKD4, FBLN5, FBXO25, FCGBP, FCRL3, FDFT1, FES, FEZ2, FHL3, FIBP, FIGNL1, FKBP11, FLVCR1, FLYWCH1, FLYWCH2, FMN1, FN3KRP, FNBP4, FOXN2, FOXRED1, FRAT2, FTSJ3, FUBP1, FZD6, G3BP2, GAA, GADD45A, GATC, GATD3, GBP3, GBP7, GCAT, GCC2, GCDH, GCFC2, GCH1, GCHFR, GCK, GCSH, GDI2, GDPD5, GEMIN7, GFI1, GFM1, GFPT1, GGNBP2, GGT1, GID8, GIMAP1, GIMAP2, GIMAP4, GIMAP5, GIMAP7, GINM1, GINS2, GLB1L2, GLDC, GLIPR1, GLIPR1L2, GLRX2, GLTP, GMIP, GNB5, GNG5, GNG8, GNGT2, GNL2, GNLY, GNPDA1, GNPTAB, GOLGA8B, GOSR2, GPC1, GPR155, GPR160, GPR180, GPR87, GPX4, GPX7, GRAMD1A, GRHPR, GRK4, GRPEL1, GSDMA, GSDMD, GSKIP, GSPT1, GSTM3, GSTM4, GSTO1, GSTP1, GTF3A, GTF3C3, GUSB, GYG1, GYPC, H1-3, H2AZ1, H2AZ2, H6PD, HACD3, HAGH, HAGHL, HAUS2, HAUS8, HAX1, HBS1L, HDAC3, HDDC2, HDGFL3, HDHD2, HEATR6, HELB, HELLS, HEMK2, HIBCH, HIGD2A, HIKESHI, HLA-A, HLA-B, HLA-C, HLA-DMA, HLA-DPA1, HLA-DQA2, HLA-DQB1, HLA-DQB2, HLA-DRA, HLA-DRB1, HLA-DRB5, HLA-E, HLA-F, HMBOX1, HMGB1, HNRNPH1, HNRNPL, HNRNPUL1, HOXB2, HOXB4, HPGD, HPS1, HRAS, HRH2, HROB, HSD17B12, HSD17B14, HSD17B4, HSD17B7, HSD3B7, HSDL2, HSP90B1, HSPA1B, HSPBAP1, HTATIP2, HVCN1, HYAL3, IAH1, IARS1, ICAM3, IFI27L1, IFI27L2, IFIT5, IFITM2, IFITM3, IFT88, IGFLR1, IGSF22, IL12RB1, IL18R1, IL1RN, IMMP2L, IMMT, IMP3, IMP4, IMPA1, INAFM1, INSIG2, INTS10, INTS13, INTS8, IQCB1, IRAK1BP1, IRF5, ISCA2, ISCU, ITGA2, ITGB3BP, ITM2C, ITPA, ITPR2, IVD, IVNS1ABP, JAKMIP1, JAKMIP2, JAML, JAZF1, JHY, KANSL1, KAT8, KCNA3, KCNK15, KCTD11, KCTD5, KDELR2, KGD4, KHK, KIAA0040, KIAA0513, KIAA1143, KIF16B, KIF2A, KIFBP, KIN, KISS1R, KLC1, KLHL18, KLHL6, KLRG1, KNOP1, KNSTRN, KPNA4, KRI1, KRR1, KRT1, KRT10, KRT72, KRTCAP3, KYAT3, LACC1, LAIR1, LAMB1, LAMTOR4, LAP3, LAPTM4B, LAX1, LCLAT1, LDHC, LDLRAP1, LENG1, LEPROT, LGALS3, LGALS9C, LIAT1, LIMD1, LIMS2, LIN52, LINC02210-CRHR1, LIPA, LIPT1, LITAF, LKAAEAR1, LMCD1, LMOD3, LONP1, LPIN1, LPXN, LRPAP1, LRPPRC, LRR1, LRRC14, LRRC23, LRRC61, LRRC75A, LRRC8C, LRRIQ3, LSM14A, LSM5, LSP1, LTA4H, LTBP3, LXN, LY86, LYPD3, LYPLAL1, LZIC, M6PR, MACF1, MAD1L1, MAF1, MAN2C1, MANBA, MANEA, MAP2K1, MAP3K12, MAP3K5, MAP4, MAPDA, MAPK13, MAPT, MARCHF2, MARCHF3, MARCHF5, MAST2, MAST3, MBP, MCCC1, MCFD2, MCOLN2, MCUB, MDM4, ME2, MEAF6, MED16, MED19, MED21, MED8, MESP1, METTL13, METTL18, METTL26, METTL27, METTL3, METTL8, MFF, MFN1, MGMT, MGST2, MGST3, MICAL1, MICB, MICU3, MIDEAS, MIMS1, MITD1, MIX23, MKI67, MKRN1, MLF2, MLH3, MLKL, MLST8, MMAB, MMEL1, MMP24OS, MMUT, MOB1A, MORC3, MORF4L1, MORN3, MOSPD3, MPHOSPH9, MPI, MPZL2, MPZL3, MRI1, MRM2, MRPL10, MRPL12, MRPL14, MRPL19, MRPL20, MRPL21, MRPL23, MRPL28, MRPL30, MRPL34, MRPL35, MRPL36, MRPL39, MRPL42, MRPL43, MRPL48, MRPL51, MRPL53, MRPS18C, MRPS21, MRPS22, MRPS34, MRPS6, MRS2, MRTO4, MS4A6A, MSH3, MT1F, MT1X, MT2A, MT3, MTERF4, MTFMT, MTG2, MTHFS, MTRF1L, MTSS1, MTUS1, MUTYH, MVP, MXRA7, MYCBPAP, MYH11, MYOM2, MZT2A, N4BP2, NAAA, NADSYN1, NAE1, NAP1L4, NAPRT, NARF, NBEAL2, NBL1, NBPF3, NCF1, NCF2, NCF4, NCOA7, NDFIP1, NDUFA10, NDUFA12, NDUFA6, NDUFA9, NDUFAF1, NDUFAF6, NDUFAF8, NDUFB1, NDUFB3, NDUFB9, NDUFS3, NDUFS5, NDUFS8, NDUFV1, NDUFV3, NEIL2, NEK3, NELFCD, NELL2, NEMP2, NEXN, NFATC1, NFE2L3, NIBAN1, NINJ1, NINJ2, NIPAL1, NIPSNAP1, NIPSNAP3A, NIT2, NLRP2, NMB, NMD3, NME1, NME3, NME4, NME6, NMI, NMNAT3, NMRK1, NMT2, NOP16, NPAT, NPDC1, NPHP3, NPIPB2, NPRL3, NQO2, NR2F6, NRF1, NSA2, NSG1, NSUN4, NSUN6, NT5C3B, NT5DC1, NT5DC2, NTAQ1, NTPCR, NUCB1, NUCLEOLIN, NUDT18, NUDT2, NUDT22, NUDT4, NUDT8, NUF2, NUP107, NUTF2, NXPE3, OCEL1, OMA1, ORAI1, ORAI2, ORMDL3, OSGIN2, OSTF1, OXLD1, OXNAD1, P2RX4, P4HA2, PAAF1, PABPC4, PACC1, PADI4, PAFAH2, PAK4, PAN3, PANK4, PARK7, PARP1, PARP14, PASK, PAX8, PBRM1, PCBP2, PCCB, PCGF2, PCM1, PCNX4, PCYOX1L, PDE4A, PDE9A, PDHB, PDIA6, PDLIM1, PDLIM4, PDS5B, PEAK1, PEPD, PER3, PEX11G, PEX5, PEX6, PFDN1, PFN2, PGAP6, PGD, PGGT1B, PGPEP1, PHF5A, PHGDH, PHLDA2, PHLDB3, PHOSPHO2, PHPT1, PI16, PIDD1, PIGC, PIGF, PIGH, PIGP, PIGT, PIGV, PIK3IP1, PILRB, PIM1, PIP4K2A, PKIA, PKN3, PLA2G4C, PLAAT3, PLAC8, PLCB2, PLCE1, PLEC, PLEK, PLEKHA1, PLEKHH2, PLEKHN1, PLGRKT, PLPP2, PLPP7, PLTP, PMPCA, PNO1, PNPT1, POC1A, POGLUT3, POLA2, POLDIP3, POLE4, POLI, POLR1D, POLR1E, POLR1H, POLR2D, POLR2E, POLR2I, POMZP3, POP5, PPA1, PPA2, PPAT, PPIA, PPIE, PPIL3, PPIP5K2, PPM1M, PPP1CB, PPP1R14B, PPP1R15A, PPP1R18, PPP2R1A, PPP2R2D, PPP2R3C, PPP2R5C, PPP3CC, PPP4R2, PPP5C, PPT1, PPWD1, PRDX5, PRDX6, PRELID1, PRELID3B, PREX1, PRH1, PRKAG1, PRKCB, PRKD3, PRMT2, PRMT7, PROB1, PRPF31, PRPF40A, PRPF6, PRPSAP2, PRR11, PRXL2A, PSAP, PSMA4, PSMB1, PSMB3, PSMB5, PSMB9, PSMD13, PSMF1, PSMG1, PSTPIP1, PTBP2, PTER, PTGER4, PTGIR, PTGR2, PTGR3, PTK2B, PTMA, PTPN4, PUS1, PWP1, PWP2, PYCR3, PYROXD1, QDPR, QPRT, QRICH1, QSOX1, RAB27A, RAB27B, RAB29, RAB2A, RAB33B, RAB6B, RABAC1, RABEPK, RABGGTA, RABGGTB, RAC1, RAD51C, RAD54L2, RAI1, RAMP1, RAP1GDS1, RASGRF2, RBAK-RBAKDN, RBCK1, RBL2, RBM11, RBM23, RBM43, RBM6, RBMS1, RCHY1, RCN1, RCSD1, REEP3, REEP4, RETREG1, RETREG2, REV1, REX1BD, RFT1, RFWD3, RGS14, RGS19, RHNO1, RHOC, RHOD, RHOF, RIBC2, RIMKLA, RINL, RMI2, RMND1, RMP24, RNASEH2C, RNASET2, RNF175, RNF24, RNF5, RNH1, RNPS1, ROBO3, ROM1, RPA3, RPAP3, RPL11, RPL12, RPL14, RPL27A, RPL28, RPL41, RPL8, RPL9, RPLP0, RPN1, RPRD2, RPS10, RPS11, RPS16, RPS17, RPS18, RPS23, RPS25, RPS26, RPS3, RPS5, RPS6, RPS6KB2, RPS9, RPSA, RPTOR, RRP7A, RSL24D1, RSU1, RTL10, RTN4IP1, RUVBL1, RWDD2B, RWDD4, S100A11, S100A13, S100B, S100P, S1PR2, SAAL1, SAMD3, SAMM50, SAR1A, SAT2, SAXO2, SAYSD1, SCAND1, SCCPDH, SCD5, SCGB3A1, SCIMP, SCRN2, SDC4, SDCCAG8, SDHC, SDK2, SDSL, SELENOM, SEMA4D, SENP2, SENP7, SEPHS2, SERHL2, SERINC5, SERPINB1, SERPINB6, SERPINB8, SERPINB9, SERPINE2, SERPINF1, SESN1, SESTD1, SETD4, SETD9, SF1, SF3A3, SFI1, SFXN2, SGF29, SGK1, SGTB, SH2D3C, SH3BP5, SH3BP5L, SH3GLB1, SH3YL1, SHISA5, SHKBP1, SHMT1, SIRAL2, SIRPG, SIVA1, SKAP2, SKP1, SLAMF7, SLC11A2, SLC16A4, SLC18B1, SLC1A4, SLC22A5, SLC25A1, SLC25A24, SLC25A26, SLC25A29, SLC25A39, SLC27A2, SLC2A1, SLC2A14, SLC35A1, SLC35B4, SLC35F3, SLC35G2, SLC38A1, SLC4A1AP, SLC4A7, SLFN5, SLX9, SMAD5, SMARCB1, SMC1B, SMC2, SMC4, SMC6, SMCO4, SMDT1, SMIM10L1, SMIM19, SMIM20, SMIM26, SNAP29, SNAPC1, SNAPC4, SNCA, SNRNP27, SNRPC, SNRPD2, SNU13, SNUPN, SNX16, SP110, SP140, SP2, SPACA6, SPAG7, SPATA20, SPATA33, SPATC1L, SPCS1, SPCS3, SPG21, SPN, SPNS1, SPRYD4, SPSB2, SPTLC2, SQOR, SRA1, SRBD1, SRD5A3, SRGAP2C, SRGN, SRI, SRP14, SRP19, SRP54, SRP72, SRPRB, SRR, SRRM1, SRSF6, SSBP4, SSR3, ST13, ST3GAL5, ST6GALNAC1, STAM, STAP2, STARD5, STIMATE, STK17A, STK17B, STK32C, STK39, STMN1, STMN3, STMP1, STX4, STXBP2, STYXL1, SUCLG2, SULF2, SUMF2, SUPT3H, SUPT4H1, SUPV3L1, SURF1, SUSD3, SYCE1L, SYNGR1, SYNM, SYTL3, TACC1, TACC3, TAF1B, TAF8, TAMM41, TAP2, TAPBP, TAPBPL, TBC1D17, TBCA, TBCD, TBCK, TCEA2, TCIRG1, TCTN3, TEDC1, TEN1, TESC, TESPA1, TFAP4, TFB1M, TGFB1, TGFB1I1, THEM4, THEMIS2, THUMPD3, THYN1, TIAM2, TIFA, TIMCC, TIMELESS, TIMM10, TIMM13, TIPRL, TKT, TLE4, TLK1, TM9SF4, TMA16, TMBIM4, TMC4, TMED9, TMEM106B, TMEM106C, TMEM120A, TMEM120B, TMEM121, TMEM126A, TMEM140, TMEM141, TMEM143, TMEM156, TMEM177, TMEM204, TMEM230, TMEM258, TMEM273, TMEM33, TMEM41B, TMEM44, TMEM45A, TMEM45B, TMEM50A, TMEM50B, TMEM52, TMEM80, TMEM87B, TMEM9, TMEM9B, TMOD1, TMPRSS6, TNFRSF14, TNFRSF18, TNFSF13B, TOGARAM2, TOMM7, TOP1MT, TOR3A, TOX4, TP53I13, TPD52, TPGS2, TPI1, TPM1, TPMT, TPP2, TPRA1, TRA2A, TRABD2A, TRAPPC2L, TRAPPC4, TRAT1, TRIM13, TRIM23, TRIM38, TRIM4, TRIP6, TRIT1, TRMT10B, TRMT112, TRMT61B, TRNT1, TSEN2, TSEN34, TSFM, TSG101, TSGA10, TSHR, TSLIG3B, TSLP, TSPAN32, TSPAN4, TSPYL1, TSTD1, TTC32, TTC38, TTC39B, TTC9C, TTF2, TUBA1B, TUBE1, TUBGCP4, TUFM, TWF2, TWSG1, TXN2, TXNL4A, TYMP, TYMS, TYW1B, U2AF1, U2AF1L4, UBA6, UBALD2, UBASH3A, UBE2D3, UBE2E2, UBE2F, UBE2L3, UBE2Z, UBE3B, UBE4B, UBR7, UBXN6, UCHL3, UCP2, UFSP2, UGDH, ULK4, UNC50, UPF3A, UQCC2, UQCC6, UQCRH, UROS, USP14, USP39, USP44, USP53, VAMP1, VAMP2, VAMP4, VAMP5, VAMP8, VARS2, VASP, VCL, VEZT, VMA12, VMA22, VPS16, VPS28, VPS29, VRK3, VWDE, WARS1, WASF2, WASHC3, WBP1L, WDHD1, WDR18, WDR4, WDR41, WDR46, WDR83OS, WDSUB1, WIPI2, WRAP73, XAB2, XBP1, XKR9, XPNPEP3, XRCC1, XRRA1, XYLT2, YBEY, YBX3, YEATS4, YIPF4, YIPF5, YWHAH, ZAP70, ZBTB25, ZBTB32, ZC2HC1A, ZC3H8, ZC3HAV1, ZCRB1, ZDHHC2, ZFAND2A, ZFP57, ZFP82, ZFYVE19, ZNF100, ZNF141, ZNF155, ZNF160, ZNF215, ZNF257, ZNF266, ZNF302, ZNF34, ZNF354A, ZNF429, ZNF492, ZNF502, ZNF506, ZNF544, ZNF552, ZNF561, ZNF573, ZNF584, ZNF587, ZNF587B, ZNF589, ZNF593, ZNF638, ZNF677, ZNF684, ZNF718, ZNF738, ZNF749, ZNF765, ZNF77, ZNF773, ZNF783, ZNF79, ZNF793, ZNF83, ZNF846, ZNF85, ZNF880, ZNHIT3, ZNRF1, ZP3, ZRANB3, ZSCAN18
